Paper: PMC8870251
Source: Rummagene, which extracts columns of genes from supplementary tables. Genes are given as human symbols even where the study used another organism, and not in the table's order.

Column: brainsci-12-00181.nxml--Gene
Caption: RPL3, TUBA1B in total as active covariates to calculate the risk score (Figure 2; **Table 1**)  Univariate Cox regression analysis and LASSO regression coefficients of 10 genes generated by LASSO regression analysisCORO1AFASNHSPA5IL2RGLEF1MCM2NFIL3PMLRPL3TUBA1B
Genes (10): IL2RG, HSPA5, MCM2, PML, LEF1, CORO1A, RPL3, FASN, NFIL3, TUBA1B
